Paper: PMC12081310
Gene lists read by software from the paper's tables and supplementary files (Rummagene). Names were converted to human gene symbols, whatever the organism studied; row order is not kept.

Column: 41588_2025_2182_MOESM3_ESM.xlsx-Supplementary_Table_5-stem_cells
Genes (50): AGR2, AGR3, ANXA4, CALML4, CDH17, CDX2, CLDN3, CLDN4, CLDN7, ELF3, EPCAM, ETHE1, FABP1, GDF15, GMDS, GOLM1, GPRC5A, GPX2, HDHD3, HMGA1, ITGA6, KLF5, KRT18, KRT19, KRT8, KRTCAP3, LGALS3, LGALS4, LYZ, MACC1, MISP, MLEC, NME2, OLFM4, PPARG, PPP1R1B, RAB25, RHPN2, SERPINB1, SERPINB6, SLC12A2, SLC44A4, SOX9, ST14, TESC, TFF3, TINAGL1, TSPAN8, ZFP36L2, ZNF703

Column: 41588_2025_2182_MOESM3_ESM.xlsx-Supplementary_Table_5-basal_cells
Genes (49): ADIRF, ANXA1, ANXA2, AQP3, ARPC2, CALM1, CD9, CSTA, CSTB, FABP5, FGFBP1, GSTP1, HRAS, HSPB1, IFITM3, IGFBP2, IGFBP7, ITM2B, KRT13, KRT15, KRT17, KRT19, KRT5, KRT6A, LAMB3, MPZL2, MT1X, MT2A, PDLIM1, PERP, PKM, PLP2, S100A10, S100A11, S100A14, S100A16, S100A2, SDC1, SERPINB5, SFN, SH3BGRL3, SYPL1, TACSTD2, TMEM40, TP63, TRIM29, TSPO, TXNDC17, YBX3

Column: 41588_2025_2182_MOESM3_ESM.xlsx-Supplementary_Table_5-alveolar_type_2_AT2_cells
Genes (49): ADGRF5, ALOX15B, AQP1, AQP3, ASAH1, ATP11A, C16orf89, C3, CD74, CELF2, CTSH, CXCL17, CYB5A, DRAM1, FBP1, HLA-DPA1, HLA-DQB1, HLA-DRA, HLA-DRB1, HOPX, KCNJ15, LAMP3, LPCAT1, LRRK2, MFSD2A, MGST1, MLPH, MSN, MTUS1, MUC1, NAPSA, NKX2-1, NPC2, NUPR1, PON3, RNASE1, SFTA2, SFTPA1, SFTPA2, SFTPB, SFTPC, SFTPD, SLC34A2, SLC39A8, ST3GAL5, STEAP4, SUSD2, TKT, VEPH1

Column: 41588_2025_2182_MOESM3_ESM.xlsx-Supplementary_Table_5-enterocytes
Genes (50): AGPAT2, ALDOB, AMN, ANPEP, ANXA13, AOC1, CALML4, CD68, CDH17, CDHR5, CES2, CLDN3, CLDN7, CRYL1, CYP3A5, DGAT1, DHRS11, EPCAM, FABP1, FABP2, FCGRT, HEBP1, HSD17B11, HSD17B2, IL32, KRT20, LGALS3, LGALS4, MALL, MEP1A, MGST3, MISP, MTTP, MUC13, MUC17, PHGR1, PLAC8, PPP1R16A, PRAP1, PRR13, RBP2, RNF186, SDCBP2, SERPINB6, SI, SMIM24, TM4SF20, TMEM45B, TSPAN8, VIL1

Column: 41588_2025_2182_MOESM3_ESM.xlsx-Supplementary_Table_5-stellate_cells
Genes (50): AEBP1, APOE, BST2, CALD1, CALU, COL11A1, COL1A1, COL1A2, COL3A1, COL5A1, COL5A2, COL6A1, COL6A2, COL6A3, CRISPLD2, DCN, DLK1, EMP3, FBN1, FN1, FSTL1, GJA1, GYPC, HAND2, IFI16, IFITM2, IFITM3, IGF2, IGFBP5, IL6ST, LUM, MAP1B, MEST, MFAP4, MMP23B, NDN, NME4, PDGFRA, PLAGL1, PLAT, POSTN, RCN1, SEPTIN7, SERPINF1, SERPINH1, SPARC, TGFBI, TIMP1, TPM2, VIM

Column: 41588_2025_2182_MOESM3_ESM.xlsx-Supplementary_Table_5-goblet_cells
Genes (50): AGR2, ALDOA, ATP5F1D, BACE2, BOLA2B, CLDN18, COX6B1, COX8A, CTSE, CYBA, CYSTM1, DDTL, EIF3C, EIF3CL, ERGIC3, FKBP2, FXYD3, FXYD5, IFI6, IGFBP2, LSR, LYZ, MIF, MSMB, MUC5AC, MYDGF, PCBD1, PLP2, PPDPF, PPIA, PPIB, PRSS2, RAMP1, REG4, RNASE1, S100A6, SERF2, SMIM22, SPINK1, SSR4, STARD10, SYNGR2, TESC, TFF1, TFF2, TFF3, TMED3, UCP2, UQCRHL, VSIG2

Column: 41588_2025_2182_MOESM3_ESM.xlsx-Supplementary_Table_5-biliary_cells
Genes (49): AK4, ANXA2, ANXA4, ANXA5, APOL1, AREG, ARL6IP1, BCL2L1, C12orf75, C19orf33, CALM2, CAPN2, CAV2, CCND1, CD24, CD59, CEACAM6, CHP1, CIAO2B, CXADR, CYSTM1, GUK1, HSD17B11, ID2, ITGB1, JPT1, KLK10, KLK11, KRT7, LYZ, MAL2, MMP1, MYL12B, OAZ1, OCIAD2, ONECUT2, PERP, PLAAT3, PRSS3, S100A10, S100A16, S100A6, SERPINA1, SYT13, TM4SF1, TM4SF4, TMSB10, TNFRSF12A, TSPO

Column: 41588_2025_2182_MOESM3_ESM.xlsx-Supplementary_Table_5-hepatocytes
Genes (50): A2M, ACAA1, AFP, AGT, AHSG, ALB, AMBP, ANGPTL3, APOA1, APOA2, APOA4, APOB, APOC1, APOC2, APOC3, APOE, APOH, ASGR1, ASGR2, ATOX1, C3, DGAT2, DUSP9, EBP, F2, FADS1, FGA, FGB, FGG, FN1, FTL, GAMT, GLTPD2, GPC3, HPX, MSMO1, MST1, ORM1, ORM2, PEBP1, PLG, PRAP1, RBP4, SCD, SERPINA1, SERPIND1, SMLR1, TF, TTR, VTN

Column: 41588_2025_2182_MOESM3_ESM.xlsx-Supplementary_Table_5-club_cells
Genes (48): ADIRF, ANXA1, ANXA2, AQP3, ATP6V1G1, CD9, COMT, COX7A2, CRIP2, CSTA, CSTB, CXCL17, CYB5A, CYP4B1, DYNLT1, ELOB, FGFBP1, GPX1, GSTP1, HSPB1, KRT15, KRT19, KRT7, LCN2, LGALS3, MGST1, POLR2L, RHOV, S100A11, S100A14, S100A2, S100A4, S100A6, S100A9, SAT1, SCGB1A1, SCGB3A1, SDC1, SELENOW, SERF2, SLPI, SOX2, TACSTD2, TSPAN1, TSPO, VAMP8, WFDC2, YBX3

Column: 41588_2025_2182_MOESM3_ESM.xlsx-Supplementary_Table_5-alveolar_type_1_AT1_cells
Genes (40): ABCB9, AHR, ANXA1, ATG10, BCAS4, BEST1, CENPO, CIITA, COL6A3, CYP1B1, EME2, ENO3, GPX1, HNRNPU, HSPA4, IRX2, JSRP1, KIFC1, KRT7, KRT8, LIMCH1, LMO3, MFSD11, NKX2-1, NOP16, PARP14, PEG10, PRR19, PRRG3, SFTPB, SFTPC, SGCE, SH3D19, SLC34A2, SMPD4, SNX22, SNX32, SP100, SRRM5, WFDC2

Column: 41588_2025_2182_MOESM3_ESM.xlsx-Supplementary_Table_5-tuft_cells
Genes (50): ALOX5, ALOX5AP, ANXA13, ANXA4, AOC1, ARPC5, AVIL, AZGP1, BMX, CALM2, CALML4, CD24, CD9, CLRN3, CRIP1, EIF1B, EPCAM, FYB1, GNAI2, GNG13, HCK, HEPACAM2, HPGDS, HSP90AA1, IFI6, IL13RA1, IL17RB, ITM2C, ITPR2, KRT18, MARCKSL1, MATK, PBXIP1, PLCG2, POU2F3, PPDPF, PSTPIP2, PTGS1, PTPN18, RASSF6, REEP5, SEC11C, SH2D6, SKAP2, SNRNP27, SPIB, SPTLC2, TMEM176A, TMEM176B, TPM1

Column: 41588_2025_2182_MOESM3_ESM.xlsx-Supplementary_Table_5-alpha_cells
Genes (46): A1CF, AGBL4, AKT3, ARID1B, ARL15, CACNA1C, CACNA2D1, CACNB2, CADPS, CHGA, DACH1, ELL2, ERC1, GCG, GPC6, GPHN, HS6ST3, INS, JMJD1C, KCNB2, KCNMB2, LRBA, MAGI2, MAML3, MBD5, NAV3, NBEA, NOL4, NRXN1, PCLO, PDE4D, RABGAP1L, RERE, REV3L, RFX3, RGS7, RIMBP2, RIMS2, RORA, SIK3, SOX5, STXBP5L, TBC1D5, TTR, WDFY3, ZFAND3

Column: 41588_2025_2182_MOESM3_ESM.xlsx-Supplementary_Table_5-stromal_2_NPY
Genes (50): BEX3, BST2, C11orf96, C12orf57, CALD1, CDH11, COL1A1, COL1A2, COL3A1, COL4A2, COL5A1, COL5A2, COL6A1, COL6A2, COL6A3, DCN, EMILIN1, EMP3, FBLN1, FOXF1, FSTL1, GYPC, IFITM2, IFITM3, IGFBP5, JUNB, LGALS1, LOXL2, LTBP4, MAGED2, MEST, MFAP4, MMP2, NID1, NREP, PCOLCE, PDGFRA, PLAT, PTMS, PTN, PXDN, RBP1, SERPINH1, SOCS3, SPARC, SPON2, TCF4, TPM2, TUBA1A, VIM

Column: 41588_2025_2182_MOESM3_ESM.xlsx-Supplementary_Table_5-smooth_muscle_cells_SMC
Genes (50): ACTA2, ACTG2, AKAP12, ANXA6, BEX3, BST2, CALD1, CIRBP, COL1A1, COL1A2, COL3A1, COL6A1, COL6A2, DCN, EMILIN1, EMP3, FBLN1, FHL1, FLNA, FOS, FOXF1, FXYD6, HNRNPA1, IGFBP5, ITM2C, JUNB, LGALS1, MAGED2, MEIS2, MFAP2, MFAP4, MYL9, MYLK, NREP, PDLIM7, PTMS, PTN, SEPTIN7, SERPINH1, SH3BGRL, SOCS3, SPARC, SPARCL1, TAGLN, TGFB1I1, TPM1, TPM2, TUBA1A, VIM, ZFP36L1

Column: 41588_2025_2182_MOESM3_ESM.xlsx-Supplementary_Table_5-thyrocytes
Genes (50): ANXA1, APOE, ATP6AP2, BEX2, BEX3, BEX4, BNIP3, CITED2, CNMD, COXFA4, CRABP2, CSRP2, CTSB, DDX24, DDX3X, DEGS1, DIO2, DNAJA1, FTL, GCSH, HHEX, HSP90AA1, HSP90AB1, ID4, IGFBP5, JUND, MBIP, MGAT4C, MORF4L2, MXRA8, MYL9, NKX2-1, P4HA1, PAX8, PDCD4, PPP1R10, PPP1R14C, PRDX1, SERPINH1, SLC3A2, SOD1, SUGT1, TBX3, TCEAL4, TCEAL7, TCEAL9, TG, VIM, WFDC2, ZFP36L1

Column: 41588_2025_2182_MOESM3_ESM.xlsx-Supplementary_Table_5-acinar_cells
Genes (47): ALDH1A3, ALDH3A1, ANKRD36C, BPIFA1, BPIFA2, BPIFB1, CFB, CHST9, CLDN10, CLEC7A, CXCL17, DMBT1, EHF, FAM3D, FOXC1, GLYATL2, HSPB1, KRT15, KRT23, KRT7, LCN2, MUC16, MUC4, NDRG2, PERP, PITX1, PLAAT4, PRDX1, PRKAR2B, PSCA, RARRES1, RDH10, S100A11, S100A8, S100A9, SERPINA3, SLPI, SORBS2, TACSTD2, TCN1, TFCP2L1, TPD52L1, VAMP8, WFDC2, XBP1, ZFP36L1, ZG16B

Column: 41588_2025_2182_MOESM3_ESM.xlsx-Supplementary_Table_5-ciliated_cells
Genes (49): APOA2, APOC1, APOE, BASP1, BEX3, CDH2, CKB, CLDN6, COL2A1, CRABP2, CTSV, DDAH2, DPY30, ERH, FSCN1, HMGA1, HMGB3, HMGN1, HMGN2, HNRNPA0, HNRNPC, HNRNPM, ILF2, LDHB, LIN28A, LSM5, MDK, MORF4L1, NUDT4, PET100, PRDX6, PSMA2, RAN, RANBP1, RCN2, SET, SLIRP, SNRPD1, SNRPE, SNRPF, SNRPG, STMN1, TMA7, TMSB15A, TUBA1A, TUBA1B, TUBB, TUBB2B, UCHL1

Column: 41588_2025_2182_MOESM3_ESM.xlsx-Supplementary_Table_5-pit_cells
Genes (49): AGPAT2, AGR2, AGR3, ANXA10, BCAS1, C12orf75, C19orf33, CLDN18, CSTB, CTSE, CYSTM1, EGLN3, ELF3, ERBB3, ERO1A, FXYD3, GALNT3, GOLM1, GSN, HK2, JUND, KLF4, LLGL2, LYZ, MSMB, MUC1, MUC5AC, NDRG1, NQO1, ONECUT3, PRSS8, QSOX1, RBM47, S100A4, S100P, SLC44A4, SPINK1, STARD10, TAGLN2, TFF1, TFF2, TFF3, TM4SF1, TMBIM1, TSPAN3, VEGFA, VSIG1, VSIG2, ZBTB7A

Column: 41588_2025_2182_MOESM3_ESM.xlsx-Supplementary_Table_5-delta_cells
Genes (47): A1CF, AGBL4, AKT3, ARFGEF3, ARL15, BAZ2B, CACNA1C, CACNA2D1, CACNB2, CADPS, CHGA, CLASP2, CTNNA2, DACH1, ERC1, FGF14, GABRB3, GPC6, GPHN, INS, KCNH7, KCNMA1, KCNMB2, LRBA, MAGI2, MBD5, NAV3, NBEA, NCAM1, NOL4, NRCAM, NRXN1, PCLO, PTPRM, RERE, RGS7, RIMS2, RORA, RTN1, SAMD5, SGCD, SST, ST18, STXBP5L, TBC1D5, TTR, UNC79

Column: 41588_2025_2182_MOESM3_ESM.xlsx-Supplementary_Table_5-neuroendocrine_cells
Genes (50): ARF5, ATP5F1E, ATP5MG, ATP6V1G1, CELA3A, CHGA, CMIP, CNIH2, CST3, DEPP1, DSP, EIF3CL, ERLN, FOXA2, GABARAP, GDI1, HEPACAM2, HES6, HSPB1, INSM1, KLK12, NDUFB11, NEUROD1, NEUROG3, NICOL1, NNAT, NPDC1, ORMDL3, PCBP2, PCBP4, PPDPF, PRSS2, QDPR, RAB26, RBP1, RPAIN, SCG3, SCG5, SCGN, SEC11C, SERF1A, SERF1B, SOX4, SSR4, STARD10, STMN1, TAC3, UCP2, UQCRB, VWA5B2

Column: 41588_2025_2182_MOESM3_ESM.xlsx-Supplementary_Table_5-Interstitial_cells_of_Cajal_ICC
Genes (50): BEX3, BGN, BST2, C12orf57, CALD1, CDH11, CIRBP, COL1A1, COL1A2, COL3A1, COL5A1, COL5A2, COL6A1, COL6A2, DCN, DLK1, EMILIN1, EMP3, FBLN1, FKBP10, FSTL1, GYPC, IFITM2, IFITM3, IGF2, IGFBP4, IGFBP5, JUNB, LGALS1, LUM, MAGED2, MEST, MFAP2, MFAP4, MMP2, PCOLCE, PDGFRA, PLAT, POSTN, PTMS, PTN, RBP1, SELENOM, SERPINH1, SPARC, TGFBI, TIMP1, TPM2, TUBA1A, VIM

Column: 41588_2025_2182_MOESM3_ESM.xlsx-Supplementary_Table_5-Microfold_cells
Genes (50): AGR3, ANXA13, ANXA4, APOC1, ATP1B1, C12orf75, CCL15, CCL20, CD24, CDH17, CLIC1, CTSE, CYSTM1, DSC2, EPCAM, FABP1, FXYD3, HEPH, HLA-C, HSD17B11, IFNGR2, IL2RG, KRT8, LAMC2, LGALS4, LTB, LYZ, MTTP, ONECUT2, PERP, PLAC8, PPARG, PRELID1, S100A10, SDC4, SERPINB1, SERPINB6, SLC19A3, SLC44A4, SPINT1, SPINT2, STAP2, TFF1, TFF3, TINAGL1, TM4SF4, TMBIM1, TNFAIP2, TSPAN8, XRCC4

Column: 41588_2025_2182_MOESM3_ESM.xlsx-Supplementary_Table_5-beta_cells
Genes (46): A1CF, ABCC8, AGBL4, AKT3, ATRNL1, CACNA1A, CACNA1C, CACNA1D, CACNA2D1, CADPS, CCSER1, CHGA, CHST9, CPE, CTNNA2, DACH1, DPP6, ERO1B, FMN2, FOCAD, GCG, GPHN, HS6ST3, INS, KCNH7, KCNMA1, KCNMB2, KIF5C, LSAMP, MAML3, NAV3, NBEA, NOL4, NRXN1, PCLO, PDE4D, PTPRN2, RAP1GAP2, RGS7, RIMBP2, RIMS2, SCGN, SLC30A8, STXBP5L, TTR, UNC80

Column: 41588_2025_2182_MOESM3_ESM.xlsx-Supplementary_Table_5-colonocytes
Genes (50): AGPAT2, AGR3, B2M, C19orf33, CA2, CALML4, CAPG, CDH17, CDHR5, CEACAM1, CEACAM5, CLDN7, COL17A1, COXFA4L3, CSTB, DSC2, EPCAM, ETHE1, FABP1, FTH1, FXYD3, GCNT3, GPA33, HEPH, ITM2C, KRT20, KRT8, LDHA, LGALS3, LGALS4, MGST3, MUC13, MUC3A, PGK1, PHGR1, POLD4, PPARG, S100A10, SDCBP2, SLC44A4, SLC67A1, SMIM22, SPINT2, TFF1, TFF3, TMEM141, TRIM31, TSPAN1, TSPAN3, TSPAN8

Column: 41588_2025_2182_MOESM3_ESM.xlsx-Supplementary_Table_5-cycling_stromal_cells
Genes (50): ANP32E, AURKB, BEX3, BIRC5, CBX5, CCNA2, CDK1, CENPF, CENPW, CKS1B, COL1A1, COL1A2, COL3A1, FBLN1, FXYD6, HMGB1, HMGB2, HMGN2, HNRNPA1, KPNA2, MAD2L1, MDK, MEST, MKI67, NUCKS1, NUSAP1, PCLAF, PCOLCE, PSIP1, PTMS, PTN, PTTG1, RANBP1, SKA2, SMC4, SPARC, STMN1, SUMO2, TK1, TMSB15A, TOP2A, TPM2, TPX2, TUBA1A, TUBA1B, TUBB, TYMS, UBE2C, VIM, ZWINT

Column: 41588_2025_2182_MOESM3_ESM.xlsx-Supplementary_Table_5-mesoderm_2_ZEB2
Genes (50): C11orf96, C12orf57, CCN1, COL14A1, COL1A1, COL1A2, COL3A1, COL5A1, COL5A2, COL6A1, COL6A2, COL6A3, CXCL12, DCN, EGR1, EMILIN1, EMP3, FBLN1, FSTL1, IGFBP5, JUNB, LGALS1, LTBP4, LUM, MAGED2, MARCKS, MDFI, MEST, MFAP2, MFAP4, MMP2, NFIA, NID1, NR2F1, NREP, OGN, PCOLCE, PTMS, PTN, RARRES2, SERPINH1, SPARC, TCF21, TCF4, TPM2, TUBA1A, VCAN, VIM, ZEB2, ZFP36L1

Column: 41588_2025_2182_MOESM3_ESM.xlsx-Supplementary_Table_5-airway_secretory_cells
Genes (49): ADGRF5, AGR2, ASAH1, ATP5F1E, BCAM, BRI3, C16orf89, CCN1, CCN2, CEBPD, CFI, COX7C, CPM, CTSH, CYB5A, CYP1B1, DRAM1, DSTN, EGR1, EMP2, FTL, GABARAP, HMGN3, HOPX, IER2, IFI30, LDHB, LPCAT1, MBIP, MGST1, MUC1, NAPSA, NDUFB1, NKX2-1, NPC2, PET100, PGC, PLD3, RNASE1, SCGB3A2, SERF2, SFTA2, SFTPB, SFTPC, TKT, TMSB4X, UQCR10, UQCR11, WFDC2

Column: 41588_2025_2182_MOESM3_ESM.xlsx-Supplementary_Table_5-mesoderm_1_HAND1
Genes (49): BEX3, BST2, CIRBP, COL1A1, COL3A1, CRABP2, DDAH2, EEF1G, EIF3L, FBLN1, FSCN1, FXYD6, GPC3, HAND1, HMGA2, HNRNPA0, HNRNPA1, HNRNPDL, IGDCC3, LAPTM4A, MAGED2, MDFI, MDK, MEIS2, MEST, MLLT11, MORF4L1, MORF4L2, NAP1L1, NME4, NOP53, NPM1, POSTN, PTMS, PTOV1, RBMX, RBP1, SFRP1, SLC25A3, SNRPE, SPARC, STMN1, SUMO2, TMEM98, TMSB15A, TUBA1A, TUBB, VIM, ZNF428

Column: 41588_2025_2182_MOESM3_ESM.xlsx-Supplementary_Table_5-enteroendocrine_cells
Genes (49): ABCA5, CACNA1A, CADPS, CALY, CAMK2N1, CDH17, CDHR5, CHGA, CHGB, CPE, CRYBA2, DDC, DSP, ERLN, FEV, GCH1, GNAS, HEPACAM2, IDS, INSM1, KCTD12, LGALS4, MDK, MLXIPL, NEUROD1, NKX2-2, PAM, PCSK1, PCSK1N, PHGR1, QDPR, RAB26, RAB3B, RAP1GAP2, RASA4, REG4, SCG2, SCG3, SCG5, SCGN, SEZ6L2, SLC29A4, SSTR2, SYT7, TFF3, TM4SF4, TMEM176A, TMEM176B, VWA5B2

Column: 41588_2025_2182_MOESM3_ESM.xlsx-Supplementary_Table_5-ductal_cells
Genes (49): AFP, AMBP, APOA1, APOA2, APOC1, APOE, ARID3A, BEX1, BEX2, BEX3, BEX4, CD24, CD99, CDH2, CDH6, CDKN1C, CKB, CLDN6, CLU, CNPY2, DLK1, DUSP5, FGB, FILIP1L, FN1, GMNN, INS, LAPTM4A, LYPD6B, MPC2, NDUFA13, NTS, ONECUT1, ONECUT2, PRXL2A, RAMP1, RDX, S100A10, SEMA6A, SERPINA1, SFRP5, SMC3, SOX4, SPINK1, TCEAL8, TCEAL9, TTR, TUBB3, VTN

Column: 41588_2025_2182_MOESM3_ESM.xlsx-Supplementary_Table_5-stromal_1_ADAMDEC1
Genes (49): C12orf57, CALD1, CD81, COL1A1, COL1A2, COL3A1, COL5A1, COL5A2, COL6A1, COL6A2, COL6A3, DCN, EMILIN1, FBLN1, FHL1, FN1, FOXF1, FSTL1, IGFBP7, JUN, JUNB, LAMA4, LAPTM4A, LGALS1, LTBP4, LUM, MAGED2, MFAP2, MFAP4, MMP2, NFIA, NID1, NREP, OGN, OLFML3, PCDH18, PCOLCE, PTCH1, PTN, RARRES2, SELENOP, SNAI2, SPARC, SPARCL1, TCF21, TCF4, VCAN, VIM, ZEB2

Column: 41588_2025_2182_MOESM3_ESM.xlsx-Supplementary_Table_5-pancreatic_cells
Genes (50): BEX1, BEX2, BEX3, BEX4, CALD1, CD24, CD99, CDH2, CDH6, CIRBP, CLDN6, COL2A1, CSPP1, DLK1, FLRT2, FN1, GCA, GMNN, GNG5, HEY1, ID3, IGF2, JAG1, LRATD1, LYPD6B, NETO1, NKX6-1, ONECUT1, OTULINL, PDX1, PROX1, SELENOH, SERPING1, SLC4A4, SMC3, SORD, SOX11, SPINK1, STAT1, STMN1, TCEAL9, TTN, TTYH1, TUBA1A, TUBB2B, TUBB3, UCHL1, VTN, WASF3, WNK2

Column: 41588_2025_2182_MOESM3_ESM.xlsx-Supplementary_Table_5-chief_cells
Genes (49): ADIRF, AGR2, ANKRD37, AQP5, BACE2, BPIFB1, CA12, CA9, CLDN18, CSTB, CTSD, CTSE, CXCL17, CYSTM1, EGLN3, ERO1A, FHL2, GDF15, HK2, HLA-A, HLA-B, IFI27, LCN2, LMAN1, LYZ, MIA, MT1X, MUC1, MUC5AC, MUC6, NDRG1, NQO1, PGC, PGK1, PIGR, PPDPF, QSOX1, RNASE1, S100P, SCD, SERPINA3, TAGLN2, TFF1, TFF2, TFF3, TMC5, TMEM123, VEGFA, WDR45B

Column: 41588_2025_2182_MOESM3_ESM.xlsx-Supplementary_Table_5-neck_cells
Genes (50): ADIRF, AQP5, ATP1A1, BACE2, BPIFB1, CA12, CD44, CLDN18, CLDN2, CTSE, DPYSL2, FUT9, FYRD1, GALNT6, GATM, GMDS, HLA-A, HLA-B, IFI27, IQGAP1, ITGA6, IVNS1ABP, LCN2, LRP8, LYZ, MIA, MUC1, MUC5AC, MUC5B, MUC6, ODAM, OLFM4, ONECUT3, PGC, PIGR, PPP1R1B, RNASE1, RPN2, SERPINA3, SLC12A2, SLC26A9, SOX9, SYNE2, TESC, TFF1, TFF2, TMC5, TMEM123, ZG16B, ZKSCAN1

Column: 41588_2025_2182_MOESM3_ESM.xlsx-Supplementary_Table_5-schwann_cell
Genes (49): APLP1, CBX1, CENPV, CIRBP, CKB, COTL1, CRABP2, EEF1G, ERH, FGFBP3, FSCN1, HMGA1, HMGB1, HMGB2, HMGB3, HMGN2, HNRNPA0, HNRNPA1, HOXB9, HOXC6, IGDCC3, ISYNA1, LIMD2, MAP1B, MARCKSL1, METRN, NAP1L1, NES, PFN2, PTN, RAN, RANBP1, RBMX, SNRPE, SOX2, SRP9, SRSF2, SRSF3, STMN1, SUMO2, TMEM47, TMSB15A, TTYH1, TUBA1A, TUBA1B, TUBB, TUBB2B, VIM, YBX1

Column: 41588_2025_2182_MOESM3_ESM.xlsx-Supplementary_Table_5-pericytes
Genes (50): ACTG1, BEX3, BGN, CALD1, CDH11, CNN3, COL1A1, COL1A2, COL3A1, COL6A1, COL6A2, COL6A3, CRABP2, EID1, EMP3, FBLN1, FKBP10, FSCN1, FSTL1, GYPC, IFITM2, IGFBP4, LGALS1, LRRC17, MAGED2, MARCKS, MDFI, MEST, MFAP2, MORF4L2, MXRA8, NR2F1, NR2F2, NREP, PCOLCE, PDGFRB, PDLIM7, PTMS, RAB34, RBP1, SEPTIN6, SERPINH1, SPARC, TGFBI, TMSB4X, TPM2, TUBA1A, TUBB, TWIST1, VIM

Column: 41588_2025_2182_MOESM3_ESM.xlsx-Supplementary_Table_5-mesothelial_cells
Genes (49): AKAP12, BASP1, BNC2, BST2, CALD1, CDH11, COL1A1, COL1A2, COL3A1, COL5A1, COL5A2, COL6A1, COL6A2, CPXM1, CSRP2, DCN, EGR1, EMP3, FBLN1, FBN2, FKBP10, FOS, FOSB, FRZB, FSTL1, GPC3, HMGA2, IGFBP5, ISYNA1, MEIS1, MEIS2, MEST, MFAP4, MLF1, NREP, PBX1, PCOLCE, POSTN, PTN, QKI, RAMP2, RUNX1T1, SERPINH1, SPARC, TCF4, TPM2, TSHZ2, TUBA1A, VIM

Column: 41588_2025_2182_MOESM3_ESM.xlsx-Supplementary_Table_5-epsilon_cells
Genes (49): ATP6V1G1, BEX1, BEX2, BEX3, C18orf32, CHGA, CNPY2, CPE, DCX, DEPP1, EID1, GABARAP, GABARAPL2, GHRL, HEPACAM2, HMGN3, INS, INSM1, KCNK17, MAP1B, MDK, MLLT11, NDUFA13, NEUROD1, NKX2-2, NNAT, NREP, PRDX2, PRXL2A, PSMB5, QDPR, RAB3B, RBP1, RGS4, RNASEK, SCAND1, SCG3, SCGN, SEC11C, SNRPN, SRP14, SRP9, SSTR2, STMN1, TCEAL4, TTR, TUBA1A, TUBB2B, TUBB3

Column: 41588_2025_2182_MOESM3_ESM.xlsx-Supplementary_Table_5-neuron
Genes (47): APLP1, AUTS2, BASP1, CADM1, CAMTA1, CDH2, CRMP1, CTNND2, DAAM1, DCC, DCLK1, DCX, DPYSL3, DPYSL5, ELAVL3, EVL, FGF13, FSCN1, FYN, GPM6B, HOXB8, HOXB9, IGF2BP2, KCNQ2, KIF5C, MAP1B, MAP2, MEIS2, MLLT11, NCAM1, NOVA1, NREP, PAK3, PBX1, PHF21B, PKIA, SOX11, SRGAP3, SSBP3, STMN2, SYT1, TAGLN3, TMSB15A, TTC3, TUBA1A, TUBB2B, WSB1

Column: 41588_2025_2182_MOESM3_ESM.xlsx-Supplementary_Table_5-paneth_cells
Genes (50): ANXA13, ARF1, ATP5F1B, ATP5MC1, ATP5MC2, ATP6V0B, BLOC1S1, C12orf57, CHMP2A, CLCA1, COX5A, CYCS, DEFA5, DEFA6, DNAJA1, FAU, FCGBP, GUCA2A, HNRNPA3, HNRNPF, HSPA5, HSPA8, ITLN1, LGALS4, MRPL52, MT1M, NDUFB7, NME2, PDIA3, PHGR1, PRDX1, PSENEN, PSMA6, PSMB1, PSMB6, PSME2, RAP1A, REP15, RNASEK, SEC11C, SELENOM, SELENOP, SERF2, SPINK4, TFF3, UBA52, UBB, UBE2D3, YBX1, ZNF90

Column: 41588_2025_2182_MOESM3_ESM.xlsx-Supplementary_Table_5-stromal_3_C7
Genes (50): ASPN, C7, CD81, CEBPD, CLEC11A, CNN3, COL1A1, COL1A2, COL3A1, COL5A1, COL6A1, COL6A2, COL6A3, CXCL12, DCN, DNAJB1, DPT, EGR1, ELN, FOS, GADD45B, HIC1, HSPA1B, HTRA3, IER2, IGFBP4, JUN, JUNB, JUND, KCNN3, KLF10, LAPTM4A, LGALS1, MAGED2, MEST, MFAP4, MMP2, NFIA, OGN, OLFML3, PDGFRA, PPP1R15A, PTMS, PTN, SEPTIN7, SERTAD1, SPARC, SPARCL1, UBC, ZFP36

Column: 41588_2025_2182_MOESM3_ESM.xlsx-Supplementary_Table_5-cardiovascular_cells
Genes (50): ADAMTS1, ARID5B, ATP6AP2, BEX3, BEX4, CALD1, CALU, CAVIN3, CCDC80, CD81, CEBPB, CHORDC1, COL1A1, COL1A2, COL3A1, COL4A1, COL4A2, COL5A2, COL6A1, COL6A2, CTSL, DNAJB4, EFEMP2, EMP3, FILIP1L, FSTL1, FTL, HSP90AA1, HSP90AB1, IFITM2, IFITM3, IGFBP3, IGFBP4, IGFBP7, INHBA, LAYN, LGALS1, MXRA8, MYL9, PTGDS, RCN3, SELENOM, SEPTIN7, SERPINH1, SPARC, TCEAL7, TCEAL9, TIMP3, TPM2, VIM

Column: 41588_2025_2182_MOESM3_ESM.xlsx-Supplementary_Table_5-lymphatic_endothelium
Genes (50): ADGRL4, AFAP1L1, ARHGAP29, BCL6B, CCDC85B, CD34, CD93, CDH5, CLDN5, COL4A1, COL4A2, CRIP2, ECSCR, EGFL7, EMCN, ENG, ESAM, ETS1, FKBP1A, FLT1, FSCN1, GMFG, GNG11, GYPC, ICAM2, IGFBP4, ITGA5, KDR, LMO2, MEF2C, MMRN2, MSN, NOTCH4, PECAM1, PLVAP, PLXND1, PODXL, PTP4A3, RAMP2, RASGRP3, RASIP1, RDX, SEC14L1, SOX18, SPARC, TCF4, TIE1, TM4SF18, TMEM255B, VIM

Column: 41588_2025_2182_MOESM3_ESM.xlsx-Supplementary_Table_5-quiescent_cells
Genes (48): ADIRF, ANXA2, AREG, ARPC2, CAV1, CDA, CITED4, CLCA2, CLMB, CSTA, DRAP1, EIF5A, FERMT1, FEZ1, FKBP1A, G0S2, GJB2, HOMER3, INHBA, KRT14, KRT17, KRT5, KRT6A, LAMC2, LGALS1, MKI67, MT2A, OCIAD2, PFN1, PLAU, PLEK2, PTHLH, PYCARD, S100A11, S100A14, S100A16, S100A2, SERPINE1, SFN, SLC14A1, STK17A, TFPI2, TMSB10, TNFRSF6B, TUBA4A, TUBB6, TXNDC17, UPP1

Column: 41588_2025_2182_MOESM3_ESM.xlsx-Supplementary_Table_5-luminal_cells
Genes (49): ADIRF, AHNAK2, ANXA2, AREG, ARPC1B, ARPC2, CAV1, CAV2, CDA, CITED4, CLCA2, CLMB, CSTA, DRAP1, FERMT1, FEZ1, FKBP1A, G0S2, GJB2, IGFBP6, INHBA, KRT14, KRT17, KRT5, KRT6A, LAMC2, LGALS1, LIMA1, MT2A, OCIAD2, PFN1, PLEK2, PTHLH, PYCARD, S100A11, S100A14, S100A16, S100A2, SERPINB5, SERPINE1, SFN, SLC14A1, STK17A, TFPI2, TMEM40, TMSB10, TNFRSF6B, TXNDC17, UPP1

Column: 41588_2025_2182_MOESM3_ESM.xlsx-Supplementary_Table_5-immune
Genes (50): AIF1, ALOX5, ARHGDIB, ARPC3, ARRB2, BCL2A1, BTG1, CD14, CD37, CD53, CEBPB, CTSS, FCER1G, FCGR3A, FTH1, GMFG, GNAI2, GPR183, HCST, IFI30, ITGB2, LAPTM5, LCP1, LGALS1, MBNL1, MCL1, METRNL, MT2A, NAMPT, NIBAN1, OAZ1, OGFRL1, PTPRC, RGS1, RGS2, RNASEK, RNF130, SGK1, SRGN, ST8SIA4, TIMP2, TMSB4X, TNFRSF1B, TPT1, TYMP, TYROBP, VIM, WIPF1, ZEB2, ZFP36L1

Column: 41588_2025_2182_MOESM3_ESM.xlsx-Supplementary_Table_5-BEST4_epithelial
Genes (50): AGR3, ANXA13, BEST4, BLVRB, CA7, CALM2, CALML4, CARD16, CCL15, CCNYL1, CD164, CD55, CDX1, CEACAM5, CFTR, CHPT1, CTSS, DMBT1, EPCAM, FKBP1A, HEPACAM2, HES4, HSPA1A, HSPA1B, HSPB1, KLK1, KRT20, KRT8, LGALS3, LGALS4, MYL6, NEURL1, NOTCH2, OLFM4, OSTF1, PDLIM1, PHGR1, PLAC8, S100A10, SDCBP2, SPIB, SRI, STARD10, SULT1E1, TMEM176A, TMEM176B, TMEM59, TOP1, TSPAN8, TUBB2A

Column: 41588_2025_2182_MOESM3_ESM.xlsx-Supplementary_Table_5-kupffer_cells
Genes (49): AKR1B1, ALOX5AP, ANXA5, APOE, ATP6V0E1, B2M, BTG1, C1QB, C1QC, C5AR1, CD53, CEBPB, CSF2RA, CTSB, CTSZ, CXCL16, CXCL8, CYBA, DUSP1, EMP3, FCER1G, FTH1, FTL, GMFG, HLA-A, HLA-B, HLA-DPB1, HLA-DQB1, HLA-DRA, HLA-DRB1, HLA-E, IFI30, KYNU, LAPTM5, LGALS1, MS4A4A, MS4A7, NFKBIA, OAZ1, PSAP, PTPRE, SAT1, SLC16A3, SOD2, SPI1, SPP1, SRGN, TYMP, TYROBP
